Source: Rummagene, which extracts columns of genes from supplementary tables. Genes are given as human symbols even where the study used another organism, and not in the table's order.

Genes (7): C5orf34 CENPF KIF20A RUMY3 STMN1 TOP2A UBE2T
Column: 41598_2025_Article_32764.nxml-Table_1-Gene

Genes (5): C5orf34 CENPF RUMY3 STMN1 UBE2T
Column: 41598_2025_Article_32764.nxml-Table_2-Gene

Paper: PMC12827478
